Paper: PMC10891603
Source: Rummagene, which extracts columns of genes from supplementary tables. Genes are given as human symbols even where the study used another organism, and not in the table's order.

Column: viruses-16-00201.nxml-Table_2-GeneSymbol
Genes (13): ARG1, CD177, CEACAM8, CKAP4, ELANE, HP, MCEMP1, MMP9, MPO, RNASE2, S100A12, S100A9, TCN1
